Paper: PMC5187847
Gene lists read by software from the paper's tables and supplementary files (Rummagene). Names were converted to human gene symbols, whatever the organism studied; row order is not kept.

Column: ijms-17-02047.nxml--Gene_Name
Caption: system (Bio-Rad, Hercules, CA, USA). Primer sequences used for RT-qPCR analyses were listed in **Table 1**  Primer sequences used in this studyPPARγaP2C/EBPβFASATGLcyclinBCDKN2BKLF9p27GAPDH
Genes (6): KLF9 GAPDH CDKN2B PNPLA2 FABP4 FAS
